Source: Rummagene, which extracts columns of genes from supplementary tables. Genes are given as human symbols even where the study used another organism, and not in the table's order.

Genes (135): APC, APC2, AXIN1, AXIN2, BTRC, CACYBP, CAMK2B, CAMK2D, CAMK2G, CCND1, CCND2, CCND3, CHD8, CHP1, CHP2, CREBBP, CSNK1A1, CSNK1E, CSNK2A1, CSNK2A2, CSNK2B, CTBP1, CTBP2, CTNNB1, CTNNBIP1, CUL1, CXXC4, DAAM1, DAAM2, DKK1, DKK2, DVL1, DVL2, DVL3, EP300, FBXW11, FOSL1, FRAT1, FRAT2, FZD1, FZD2, FZD3, FZD4, FZD5, FZD6, FZD7, FZD8, FZD9, GSK3B, JUN, LEF1, LRP5, LRP6, MAP3K7, MAPK10, MAPK8, MAPK9, MYC, NFAT5, NFATC1, NFATC2, NFATC3, NFATC4, NKD1, NKD2, NLK, PLCB1, PLCB2, PLCB3, PLCB4, PORCN, PPARD, PPP2CA, PPP2CB, PPP2R1A, PPP2R1B, PPP2R5A, PPP2R5B, PPP2R5C, PPP2R5D, PPP2R5E, PPP3CA, PPP3CB, PPP3CC, PPP3R1, PRICKLE1, PRICKLE2, PRKACA, PRKACB, PRKCA, PRKCB, PRKCG, PSEN1, RAC1, RAC2, RAC3, RBX1, RHOA, ROCK1, ROCK2, RUVBL1, SENP2, SFRP1, SFRP2, SFRP4, SFRP5, SIAH1, SKP1, SMAD2, SMAD3, SMAD4, TBL1X, TBL1XR1, TCF7, TCF7L1, TCF7L2, TP53, VANGL1, VANGL2, WIF1, WNT10B, WNT11, WNT16, WNT2B, WNT3, WNT3A, WNT4, WNT5A, WNT5B, WNT6, WNT7A, WNT7B, WNT8B, WNT9A, WNT9B
Column: media-1.xlsx-Supplemental_Table_2d-Ensembl_Gene_Stable_ID; media-1.xlsx-Supplemental_Table_2d-Gene_Name

Genes (382): ADGRV1, AHI1, AKAP9, ALMS1, ALS2, ANKRD17, ANKRD26, ANKRD6, ANKS6, APC, ARHGEF10, ARL13B, ARL2, ARL2BP, ARL3, ARL6, ARMC9, ASPM, AUNIP, AURKA, AXIN2, B9D1, B9D2, BARD1, BBIP1, BBS1, BBS10, BBS12, BBS2, BBS4, BBS5, BBS7, BBS9, BCL2L1, BLOC1S2, BRCA1, BRCA2, C2CD3, CASK, CBY1, CC2D2A, CCDC120, CCDC14, CCDC15, CCDC34, CCDC61, CCDC66, CCDC68, CCDC77, CCDC78, CCDC8, CCDC85B, CCDC88A, CCDC92, CCHCR1, CCNB1, CCNB2, CCNB3, CCNF, CCNQ, CCP110, CCSAP, CCT2, CCT3, CCT4, CCT5, CCT8, CDC25A, CDC25B, CDC25C, CDC42, CDH1, CDH2, CDH23, CDK1, CDK2, CDK5RAP2, CDT1, CEP104, CEP112, CEP120, CEP128, CEP131, CEP135, CEP164, CEP170, CEP19, CEP192, CEP20, CEP250, CEP290, CEP295, CEP350, CEP41, CEP44, CEP55, CEP57, CEP63, CEP68, CEP70, CEP72, CEP76, CEP78, CEP83, CEP85, CEP89, CEP95, CEP97, CETN2, CETN3, CFAP126, CFAP36, CFAP410, CHORDC1, CHST15, CIB2, CIBAR1, CILK1, CKAP2, CKAP5, CNTLN, CNTRL, CNTROB, CPAP, CPLANE1, CPLANE2, CROCC, CSNK1D, CSNK1E, CSPP1, CUL7, CYS1, DBN1, DCDC2, DCDC2B, DDHD2, DISC1, DLG1, DLGAP1, DLGAP5, DOCK4, DYNC2H1, DYNC2LI1, DZIP1, DZIP1L, EFCAB7, ENTR1, EVC, EXOC7, FAM149A, FAM149B1, FAM161A, FBF1, FBXW11, FBXW5, FERMT1, FIGN, FIGNL1, FTCD, FUZ, GLIS2, GOLGA1, GPRASP2, GPSM2, GSK3B, HAUS1, HAUS2, HAUS3, HAUS4, HAUS5, HAUS6, HAUS7, HAUS8, HERC2, HOOK2, HOOK3, HYLS1, IFT122, IFT140, IFT172, IFT20, IFT22, IFT27, IFT38, IFT43, IFT46, IFT52, IFT54, IFT57, IFT74, IFT80, IFT81, IFT88, INTU, INVS, IQCB1, IQCE, KANSL3, KIF11, KIF17, KIF23, KIF24, KIF3A, KIF3B, KIFAP3, KIFC1, KPNA1, KPNA2, KPNA5, KPNA6, KPNB1, LCA5, LCA5L, LMLN, LRRC36, LRRC45, LRRC49, LRRCC1, LZTFL1, MAK, MAP7D1, MAP7D3, MAPKBP1, MCM2, MCM3, MCM5, MCPH1, MCRS1, MKKS, MKS1, MPHOSPH9, MPLKIP, MPP1, MYO7A, NAV1, NDE1, NDEL1, NEDD1, NEK1, NEK4, NEK5, NEK6, NEK7, NEK8, NEK9, NEURL4, NIN, NINL, NPHP1, NPHP3, NPHP4, NPM1, NUMA1, NUP107, NUP133, NUP160, NUP205, NUP37, NUP43, NUP85, NUP98, NUSAP1, OAZ1, OBSL1, ODF2, OFD1, OLA1, ORC1, ORC2, ORC3, PAFAH1B1, PARP1, PARP2, PARP3, PARP4, PAX2, PCM1, PCNT, PDE4DIP, PDPN, PDZD7, PIBF1, PKD1, PKD2, PLK1, PLK4, POC1A, POC1B, POC5, PRC1, PSRC1, PTPN23, RAB3IP, RAB8A, RABL2A, RABL2B, RACGAP1, RAE1, RGS9, RGS9BP, RILPL1, RILPL2, ROCK1, ROCK2, ROM1, RP1L1, RP2, RPGR, RPGRIP1, RPGRIP1L, RTN1, RTN2, RTN3, RTN4, RTTN, SAC3D1, SACK1D, SCAPER, SCLT1, SDCCAG8, SFI1, SIK2, SLC4A7, SPAG4, SPAG5, SPICE1, SSNA1, SSX2IP, STARD9, STIL, SUFU, SUN2, SYNE1, SYNE2, SYNE4, TAPT1, TBCCD1, TCHP, TCP1, TCTN1, TCTN2, TCTN3, TMEM107, TMEM138, TMEM17, TMEM216, TMEM218, TMEM231, TMEM237, TMEM33, TMEM67, TMEM80, TNKS, TOGARAM1, TOGARAM2, TOPORS, TPGS1, TPGS2, TPX2, TTC21B, TTC8, TTLL1, TTLL11, TTLL3, TTLL4, TTLL5, TTLL6, TTLL7, TUB, TULP3, TXNDC15, USH1G, WDPCP, WDR19, WDR35, WDR62, WDR90, WHRN, WRAP73, XPO1, ZNF365, ZNF423
Column: media-2.xlsx-Supplemental_Table_3a-Ensembl_Gene_Stable_ID

Genes (383): ADGRV1, AHI1, AKAP9, ALMS1, ALS2, ANKRD17, ANKRD26, ANKRD6, ANKS6, APC, ARHGEF10, ARL13B, ARL2, ARL2BP, ARL3, ARL6, ARMC9, ARMCX5-GPRASP2, ASPM, AUNIP, AURKA, AXIN2, B9D1, B9D2, BARD1, BBIP1, BBS1, BBS10, BBS12, BBS2, BBS4, BBS5, BBS7, BBS9, BCL2L1, BLOC1S2, BRCA1, BRCA2, C2CD3, CASK, CBY1, CC2D2A, CCDC120, CCDC14, CCDC15, CCDC34, CCDC61, CCDC66, CCDC68, CCDC77, CCDC78, CCDC8, CCDC85B, CCDC88A, CCDC92, CCHCR1, CCNB1, CCNB2, CCNB3, CCNF, CCNQ, CCP110, CCSAP, CCT2, CCT3, CCT4, CCT5, CCT8, CDC25A, CDC25B, CDC25C, CDC42, CDH1, CDH2, CDH23, CDK1, CDK2, CDK5RAP2, CDT1, CEP104, CEP112, CEP120, CEP128, CEP131, CEP135, CEP164, CEP170, CEP19, CEP192, CEP20, CEP250, CEP290, CEP295, CEP350, CEP41, CEP44, CEP55, CEP57, CEP63, CEP68, CEP70, CEP72, CEP76, CEP78, CEP83, CEP85, CEP89, CEP95, CEP97, CETN2, CETN3, CFAP126, CFAP36, CFAP410, CHORDC1, CHST15, CIB2, CIBAR1, CILK1, CKAP2, CKAP5, CNTLN, CNTRL, CNTROB, CPAP, CPLANE1, CPLANE2, CROCC, CSNK1D, CSNK1E, CSPP1, CUL7, CYS1, DBN1, DCDC2, DCDC2B, DDHD2, DISC1, DLG1, DLGAP1, DLGAP5, DOCK4, DYNC2H1, DYNC2LI1, DZIP1, DZIP1L, EFCAB7, ENTR1, EVC, EXOC7, FAM149A, FAM149B1, FAM161A, FBF1, FBXW11, FBXW5, FERMT1, FIGN, FIGNL1, FTCD, FUZ, GLIS2, GOLGA1, GPRASP2, GPSM2, GSK3B, HAUS1, HAUS2, HAUS3, HAUS4, HAUS5, HAUS6, HAUS7, HAUS8, HERC2, HOOK2, HOOK3, HYLS1, IFT122, IFT140, IFT172, IFT20, IFT22, IFT27, IFT38, IFT43, IFT46, IFT52, IFT54, IFT57, IFT74, IFT80, IFT81, IFT88, INTU, INVS, IQCB1, IQCE, KANSL3, KIF11, KIF17, KIF23, KIF24, KIF3A, KIF3B, KIFAP3, KIFC1, KPNA1, KPNA2, KPNA5, KPNA6, KPNB1, LCA5, LCA5L, LMLN, LRRC36, LRRC45, LRRC49, LRRCC1, LZTFL1, MAK, MAP7D1, MAP7D3, MAPKBP1, MCM2, MCM3, MCM5, MCPH1, MCRS1, MKKS, MKS1, MPHOSPH9, MPLKIP, MPP1, MYO7A, NAV1, NDE1, NDEL1, NEDD1, NEK1, NEK4, NEK5, NEK6, NEK7, NEK8, NEK9, NEURL4, NIN, NINL, NPHP1, NPHP3, NPHP4, NPM1, NUMA1, NUP107, NUP133, NUP160, NUP205, NUP37, NUP43, NUP85, NUP98, NUSAP1, OAZ1, OBSL1, ODF2, OFD1, OLA1, ORC1, ORC2, ORC3, PAFAH1B1, PARP1, PARP2, PARP3, PARP4, PAX2, PCM1, PCNT, PDE4DIP, PDPN, PDZD7, PIBF1, PKD1, PKD2, PLK1, PLK4, POC1A, POC1B, POC5, PRC1, PSRC1, PTPN23, RAB3IP, RAB8A, RABL2A, RABL2B, RACGAP1, RAE1, RGS9, RGS9BP, RILPL1, RILPL2, ROCK1, ROCK2, ROM1, RP1L1, RP2, RPGR, RPGRIP1, RPGRIP1L, RTN1, RTN2, RTN3, RTN4, RTTN, SAC3D1, SACK1D, SCAPER, SCLT1, SDCCAG8, SFI1, SIK2, SLC4A7, SPAG4, SPAG5, SPICE1, SSNA1, SSX2IP, STARD9, STIL, SUFU, SUN2, SYNE1, SYNE2, SYNE4, TAPT1, TBCCD1, TCHP, TCP1, TCTN1, TCTN2, TCTN3, TMEM107, TMEM138, TMEM17, TMEM216, TMEM218, TMEM231, TMEM237, TMEM33, TMEM67, TMEM80, TNKS, TOGARAM1, TOGARAM2, TOPORS, TPGS1, TPGS2, TPX2, TTC21B, TTC8, TTLL1, TTLL11, TTLL3, TTLL4, TTLL5, TTLL6, TTLL7, TUB, TULP3, TXNDC15, USH1G, WDPCP, WDR19, WDR35, WDR62, WDR90, WHRN, WRAP73, XPO1, ZNF365, ZNF423
Column: media-2.xlsx-Supplemental_Table_3a-Gene_Name

Genes (150): AQR, BCAS2, BUD13, BUD31, C9orf78, CACTIN, CASC3, CCAR1, CCDC12, CD2BP2, CDC40, CDC5L, CDK10, CHERP, CRNKL1, CTNNBL1, CWC15, CWC22, CWC25, CWC27, DDX23, DDX39B, DDX41, DDX46, DHX15, DHX16, DHX35, DHX8, EFTUD2, EIF4A3, ESS2, FAM32A, FAM50A, FRA10AC1, GPATCH1, GPKOW, HNRNPA1, HNRNPAB, HNRNPC, HSPA8, IK, ISY1, LENG1, LSM1, LSM10, LSM11, LSM12, LSM14A, LSM14B, LSM2, LSM3, LSM4, LSM5, LSM6, LSM7, LSM8, MAGOH, MAGOHB, MFAP1, NAA38, NOSIP, PDCD7, PHF5A, PLRG1, PPIE, PPIG, PPIH, PPIL1, PPIL2, PPIL3, PPWD1, PQBP1, PRCC, PRPF18, PRPF19, PRPF3, PRPF31, PRPF38A, PRPF4, PRPF40A, PRPF6, PRPF8, PUF60, RBM10, RBM17, RBM22, RBM25, RBM42, RBM5, RBM8A, RNF113A, RNPC3, SAP18, SART1, SDE2, SF1, SF3A1, SF3A2, SF3A3, SF3B1, SF3B2, SF3B3, SF3B4, SF3B5, SF3B6, SLU7, SMNDC1, SMU1, SNIP1, SNRNP200, SNRNP25, SNRNP27, SNRNP35, SNRNP40, SNRNP48, SNRNP70, SNRPA, SNRPA1, SNRPB, SNRPB2, SNRPC, SNRPD1, SNRPD2, SNRPD3, SNRPE, SNRPF, SNRPG, SNU13, SNW1, SRRM2, SUGP1, SYF2, TFIP11, THRAP3, TSSC4, TXNL4A, U2AF1, U2AF2, U2SURP, USP39, WBP11, WBP4, WDR83, XAB2, YBX1, ZCRB1, ZMAT2, ZMAT5, ZNF830, ZRSR2
Column: media-10.xlsx-Supplemental_Table_2c-Ensembl_Gene_Stable_ID; media-10.xlsx-Supplemental_Table_2c-Gene_Name

Paper: PMC11326282
